Paper: PMC8246086
Gene lists read by software from the paper's tables and supplementary files (Rummagene). Names were converted to human gene symbols, whatever the organism studied; row order is not kept.

Column: SC-012-D1SC01781K.nxml--System
Caption: The best models for each protein based on their PC score are listed in **Table 7**  Top percent correct scoring protocol for the individual protein targets obtained with the PC-based ML optimization procedure from different ACS for 407 ligands. MUE/RMSE values are in units of kcal mol−1. The optimized FragMap weights can be found in ESI file si_ML-Opt_weights.xlsxP38BACEMCL1TYK2JNK1ThrombinCDK2PTP1BAverage
Genes (6): BACE1 CDK2 MAPK8 MCL1 PTPN1 TYK2
